Gene lists read by software from the paper's tables and supplementary files (Rummagene). Names were converted to human gene symbols, whatever the organism studied; row order is not kept.

Genes (1438): RPL18, LMNB1, RACK1, RASD2, JARID2, TXNIP, ZNF274, COPS3, SPP1, PLEKHO2, COX19, CCL1, KIFC1, CD300LB, FUNDC2, MT-CO1, DNAJA1, PTGER4, CAPZA2, RAB20, FEN1, SEC62, ABCG1, RPL13, ZNF717, DYNC2I1, SHMT1, PSMC5, CCL4, HSPA14, PREX1, RPS14, MAP3K6, NUP155, SPAG16, ATP6V1C1, NT5E, S100A6, MAF1, SH2D1B, VDAC3, RPL14, TNFAIP3, VCP, C17orf58, PIK3AP1, TALDO1, BORA, DSTYK, TGFBR3, MAP9, HIGD1A, GGT1, KLF2, HOXA10, CNIH4, ZWILCH, SYF2, ARID4B, LSM3, PYROXD1, ZNF827, PRDM1, GFI1, DENND1B, EIF4G2, RBM47, LAT2, CCND3, RAN, RPL39, MCM5, TRIP13, PARP8, ZMAT3, RTP4, RFWD3, COX7C, B3GAT1, NFKB1, ANKRD12, SPON2, CBX3, SAV1, MRPL16, EIF4G3, CCL3, SDR42E1, PTPN14, MNDA, BCLAF1, NFIL3, MBNL1, NCAPG, NCAPG2, PLEKHG3, PPP1R7, UBASH3B, PCNA, ATXN7, HSD11B1L, TXNDC9, GGH, KRT10, P4HB, BRCA1, RPS29, EIF3G, GLIPR1, JRKL, ITM2C, ABCB1, NQO2, NUDCD2, UQCRB, SKA2, GTF3C6, SNX10, CMIP, TEDC1, KLHDC7B, RUNX2, TPD52L2, MTCH2, ARF4, SUSD3, RPL32, NUP37, SLFN5, TTC3, CYTIP, TMEM217, MRPL44, MTMR2, BOLA3, FARP1, GGA1, TMEM50A, SCARF1, MAL, LY9, NOL12, PSMD14, UGGT1, NUDT15, CLTA, GZMB, RAB5IF, DHX9, HSPD1, SLC9A1, PRKAR2A, SELENOI, NCK2, HSP90AA1, CD47, ZNF677, SRP19, CCT6A, AIFM1, QTMAN, CASP8AP2, DENND6A, ZBED5, LSM5, CD3D, CDKN2C, RETREG1, MRPL20, IPO5, ZC3H7B, MTF1, UQCRC1, DSN1, CALM2, B3GNT8, RPL21, SRP72, ARSD, VEGFA, CTSS, NDUFA11, ABHD4, LRFN1, SUV39H1, SLBP, DERA, SPC25, SEC13, BORCS6, FGR, NDUFAB1, H2AX, PKIA, ATP13A3, RPL18A, RPL29, FANCD2, FZD6, PSMB1, RPL35A, LYNX1, DLG3, MYBL2, DAZAP1, AMIGO1, DYNLL1, PSMA4, SAP30, ABLIM1, MCM2, IKZF3, SNRNP25, TSC22D3, DNAJA3, IGFBP4, MAPK6, RAB8A, SLC19A2, SLIRP, CHST12, RPS21, RNF170, SPINK2, TUT7, HLA-E, CFL1, PTGIS, RPS25, NTHL1, PTPN9, ZNF207, C3orf52, WDR1, PHF5A, C12orf75, BRIX1, HECA, IGFBP7, RPL26, TFDP1, NUDT1, PGP, ECT2, RPS27A, BTN3A1, ARL6IP6, COMMD4, ADAM8, BCL2A1, GUCD1, COX5B, PDCD5, ANXA4, PCLAF, CYTH4, KLRC2, ERMP1, NEK1, ANKRD11, G3BP2, SLC14A1, COX8A, MEX3D, CLDN15, ESCO2, MARCHF9, LYSET, DPP4, HELLS, LACTB2, NUP188, RAB37, ADPRH, BDP1, VARS1, HCST, CCT3, LDB2, RRAS2, TYROBP, ZRSR2, AGK, NDUFB3, COX7A2, EMC6, MR1, RPS9, ADRM1, PCGF3, CEBPB, AHNAK, DTYMK, TBCB, CAPN12, SH3BP5, SSBP4, GADD45GIP1, CNEP1R1, CAMLG, TTLL12, TMSB10, CACYBP, EXOSC3, ARHGAP18, RAB1B, ARHGAP11A, DNAJB2, SREK1IP1, SRSF2, ACAT2, ZSWIM1, KANSL3, SLC39A8, EXOC4, KIF14, FBLN5, SEC22C, HPDL, SRPK1, CSF3R, COPS7A, MYO1C, MCMBP, HKDC1, THBS1, CDCA8, RPL38, NDUFB9, UBXN2A, CDKN2B, PPIF, RNF125, RPL30, PGM2, RAB27B, EEF1E1, MT-CO3, DUSP2, RPS11, STK17A, GSS, PDK3, HDAC1, RBBP7, KCNE3, RPS15, RXRA, KLRD1, PRC1, RBM3, EVL, NCOA3, PLP2, FTSJ1, MCTP2, GZMA, CBX4, CCNB2, TNFRSF11A, RPL36, TPST2, ALYREF, CD2, MRPL22, GMNN, NDRG1, DEAF1, PFN1, LRRC58, ZNF292, ZMAT2, SPPL2A, TUBA1C, TACC3, DSCC1, DBN1, SOCS1, SRSF1, UTP20, UBE2N, PLAAT4, FMNL3, KLRF2, SCML2, FAM111A, MAGOHB, EBNA1BP2, MS4A7, OSBPL3, TOP2A, CD200R1, STMN1, ADA2, FAU, DDX60L, CDCA7, RPL37A, CATSPER1, ZNF496, ZBTB44, UBE2T, LPGAT1, PDK4, USP27X, NME7, RPL23A, ZNF44, HYI, JUN, TUBB4B, RAP1GAP2, CTBS, MB, SKAP1, TSPAN14, INPP5B, CDIN1, MT-ND4, DHCR24, TSPAN5, SIRPB1, E2F1, CERS2, RHEBL1, SOX12, MACC1, LMO4, MRPL4, SPTSSB, CDK6, HLA-DRA, ATF4, ZNF283, ZBTB16, CCNB1, ARPC1B, LPIN1, H2AZ2, MCL1, SETDB2, FBXO5, CYB561D2, PLPP6, CST7, CCL4L2, UQCR10, GCC2, SLC25A4, CYRIA, ZFR2, UBA52, CASTOR1, EXOSC10, TP53, CASP7, MYL12A, NUS1, MAN1A2, PRDX3, GIMAP1, GATA3, DAD1, CXCR6, CD81, SLC25A3, MAVS, PLSCR1, RPP25, MRPL3, GATAD1, KIFBP, IGBP1, ELAPOR1, SVIL, CCL3L3, POP4, SPTSSA, ITGA1, MFSD12, SCN2A, ZAP70, COL23A1, DOCK10, RPS18, RRM2, RRM1, ZNF3, FAM169A, MZT1, CFAP20, DLGAP5, RNF187, GOT1, HIBCH, RER1, ATP2A2, MARCKS, LY6E, SAC3D1, AURKA, CTDSPL, HPS4, MT1E, ADSL, SNRPE, NOL10, JAML, CHI3L2, TUBB2A, OPHN1, HTATSF1, MAGEF1, CDK1, DNMT1, CSF2RB, S1PR1, NPTX1, SIRPG, MYH9, ACOT7, PAX8, ARPC2, ABHD14B, SESN2, ATP5MK, CFLAR, PHF19, ANP32E, CYP1B1, FOXM1, PIM3, ADGRG1, CCT4, ANAPC13, MT1X, FAM177A1, CSF1R, RPL27A, GIMAP6, YPEL2, BRIP1, GP5, TRIM13, IARS2, SLC27A6, NDUFB1, TMEM97, PPIB, NR4A2, TPT1, ZWINT, ATOSB, CAMP, TRMT5, GUCY1A1, VAMP3, ANKAR, PSMB6, AP3M2, PSMA5, DICER1, NCAPH, CEBPD, PPIA, RPL13A, HLA-A, PPP1R16B, ZFC3H1, WDR7, SYT2, CLNK, KPNA2, TBCCD1, SNX8, RPL27, MRPL13, CRTAM, ELAVL1, NSA2, DNAJB11, CSNK1G3, GNG5, ODC1, PTBP3, ITGAD, NUP62, IRF9, ZFP36L1, ACOXL, CYP26A1, SLC25A32, SPOCK2, RPL39L, GSTM3, CSK, RNMT, IMMP1L, ZBTB4, RNASET2, MT-CO2, CHAF1B, MAP3K12, PEDS1, MTCP1, POP5, FYN, PTBP1, RPS27L, TMUB2, TIMM17A, PLEKHG4, CORO1C, APH1B, FBXO9, GINS1, SECTM1, LZIC, IGF1R, MDH1, IRS2, ZNF595, MT1F, ALOX5AP, TPCN1, CHD6, RPS15A, RBM12, APAF1, U2AF2, ANXA2, MYO7A, MTFR2, ACTG1, MRFAP1, THOP1, MAPK7, MRPL14, RCN2, CCNA1, ALDH6A1, JAZF1, RPL22L1, ADAM9, HLA-DPA1, SLA2, TCEAL1, PTP4A1, AIF1, PTTG1, HAT1, SLC7A6, ELOC, UGP2, FBF1, PSMB2, PNP, EPHA1, TMEM176B, CSE1L, ORAI3, DHFR, MYORG, TIMM10, CHTF18, SLC39A10, CD70, TRPS1, GTF2A2, UGCG, SHKBP1, TC2N, BCL2L11, CREBRF, CD84, MRPL41, NOP2, OIP5, MT-CYB, DDB1, CALU, ANLN, VASP, PRELID1, NDUFAF8, CLTC, NFKBIL1, SRGAP3, YBX1, TMEM167B, DNAJC15, ZNF683, LYAR, SETD5, XRCC5, C11orf58, NDUFA12, GTF2E2, CDC45, SF3A3, BIRC5, DDHD2, ASAP1, LIG3, UBXN1, CDC25A, PTAFR, CCNE2, CDK19, FLNA, CARMIL1, FGD4, MAPKAPK5, CPSF3, RIOK2, TRPV2, SSRP1, MACROH2A1, STK35, FBXO22, CD244, CEMIP2, NDUFA6, ADA, NMUR1, BAK1, PFDN5, ARMH3, GRB7, PPIH, FBXO6, CSNK1D, DHRS3, ZBTB38, PIGF, VPS28, GPNMB, ARHGDIB, NCAM1, RASGRP1, B4GALT5, DPF3, AOAH, ATP1B3, CIP2A, DDX39A, ZNF546, ADO, ZNF382, RPL41, RASSF1, B4GALNT1, FYB1, B4GALT1, CIB2, PPFIBP1, GSR, S100PBP, RPL24, RALGAPB, RPL34, APOL1, CEP76, BUB1, CENPO, TENT5C, CD37, TPM4, ADGRG3, CHCHD1, CD3E, HLA-DPB1, FCGRT, ZNF226, RPS4X, TAB2, TAS2R14, GIMAP7, CHPF, TM9SF2, C1QBP, HSPH1, ADAMTS1, PBK, SH3BGRL3, CLOCK, PFDN1, MAP3K8, IER3IP1, CYTH1, MYL6, PRDX1, TIMELESS, LILRA2, TUBG1, MGST3, HNRNPAB, RPL3, P2RX7, PLEK, ATP5PF, APBB1, HDAC7, RPS24, MCAT, RPS28, ZNF511, ZBP1, TNIP2, FGD3, CCNI, OSM, TOMM7, MPEG1, CITED2, FANCM, MT-ND5, ASB2, PRKAB2, NCOR2, MCM10, CSTPP1, BEX4, NR1D2, IRF2BP2, EXOC5, MIF4GD, CCND2, TTC22, CFH, UBAP1, TAF12, BRD10, TRAP1, PAICS, KMT2A, ZNF57, PPP2R1B, SNRPG, TPP1, PAG1, SCAPER, KPNA4, CCDC121, PATL2, NOP53, ISOC1, RAP2B, VANGL1, SFPQ, SGCB, EIF4G1, POLE2, GPR183, YWHAE, ZNF814, RNF41, RAB3D, API5, RSF1, AP1B1, ARMC8, CALHM2, SYNRG, RPS13, RNF20, NEURL2, SOD1, WSB2, WDR45B, MAST4, CCT5, NDUFB2, FNBP1L, ABRACL, NEK2, ZNF792, ZEB2, TMIGD2, ATP6V0A1, ITGA2, ADRB1, DCAF13, PRAF2, VBP1, ZNF430, ARPC3, KDELR1, TBXAS1, CDC25C, ADD3, NUF2, LRP1, TOX, CENPA, EBP, SNX18, DHRS1, LIF, NUP205, PPARA, ESYT1, POMC, EMP1, DUT, GLRX, GCNA, AKAP13, SYNGR3, SLCO4C1, CSTB, CDHR1, CDC25B, ARL6IP1, CSF1, ZNF431, NUSAP1, RBMX, GART, FRMD4B, COPRS, RPL11, ATF3, PA2G4, TRA2B, SLAMF8, RMI2, ILDR2, BACE1, MPHOSPH6, NCR3, LAMTOR3, PLD1, MMP25, FOXO3, EIF2B2, SLC27A2, ZDHHC20, CTSC, CRK, PFKFB2, GRAMD4, RAP1GDS1, CD48, GRAMD1A, PCYOX1L, RPL37, ANXA9, IFRD2, ARID4A, CCL5, N4BP2, CD38, KRT86, CXCL8, CBFB, TCP1, HMGN1, KNL1, SMC4, PRNP, RPLP2, PAQR6, DKC1, MDM2, TIGD3, TAF1B, CEP55, EIF4E2, ZMYM2, FCN1, SH2B1, SRSF3, MCM6, FAABTP, ARHGEF12, AHR, ERGIC1, ANKLE1, HAUS1, TLR3, GIMAP8, GRK6, RPS20, SPMIP4, HOXA7, PRKACB, ISG20, ADK, LRRC40, NCR2, EPDR1, GCH1, EEIG1, TMEM109, ROMO1, ABHD3, SLC38A5, HNRNPM, NUP210, KLHL5, HAUS8, VMP1, RGS16, CYCS, LPIN2, PYCR2, NIPSNAP1, ZYG11B, TIAM1, ZNF594, TST, SRSF7, JUNB, ZNF320, KRT81, USP44, GGA2, ZNF133, PTPN4, FAM111B, DONSON, MICAL2, CPQ, ITGB1BP1, SLC35B1, PCCA, ARHGEF9, VIM, C1orf53, DHX15, YWHAB, JCHAIN, MCM7, PLCD1, SIVA1, EIF2AK2, ARID5B, FBP1, ETV6, TAF1D, KAT6A, TRAPPC9, NKG7, MT2A, PIDD1, KDM5A, RAD51C, TOMM40, ECH1, RPS26, CDC42, NCAPD3, CHCHD10, STIL, COA1, CEP192, EIF4EBP2, CLIC4, CCNA2, DSE, FUCA1, GPR84, SLC16A1, NIBAN2, GBP4, SORL1, RPL9, KMT2E, SERPING1, ASPM, S100Z, JPT1, GGACT, GPATCH2L, TYMS, ZFP90, CCDC90B, CACNA2D4, CCNJL, PRKX, IRAK1, FAF2, MED13, RPL35, RGS1, BTN2A1, GIT2, NQO1, SLC39A6, LMNA, DIAPH3, NSD2, NUDT19, NF2, SELL, PRRC1, DHTKD1, PRRC2B, EIPR1, ZMYND8, KIF2C, SNRPB, SNRPC, OXNAD1, C17orf100, IRF5, CIAO2B, LILRB1, CBX5, SNRPD3, CD101, DPEP2, CDKN2A, MSI2, GPAT3, NCAPD2, RPL7A, RPS10, SDHB, CHEK1, ZNF486, HIPK3, BCAS2, GREM2, RBPJ, MLC1, AEN, CCT2, APOBEC3H, SLC16A3, BARD1, SIDT2, HPF1, NTRK2, IDS, SCN9A, PARPBP, ARL2, TRIAP1, STK36, TRMT61A, HNRNPF, CHD2, MRPL47, HNRNPA2B1, SRP54, MRPL52, TMEM245, PSMC3, SPRED1, SLC37A1, CD96, ASAH2B, MKKS, RABL6, NASP, HJURP, NME1, EIF3H, GPRIN3, S100A4, TAP2, GPR68, LSM4, ATP5F1B, CD320, DBI, CD247, CBX7, USP25, CD14, TSTD1, GK5, TOX2, HNRNPD, PSMA7, OSBPL2, PPP1R9A, FERMT3, PRKRA, MYBL1, SUDS3, RPS19, KNSTRN, SLC25A5, EIF1AD, GABARAPL1, FCHSD1, ARRDC3, PARP3, ZNF800, NELFCD, UBIAD1, SLC17A9, PIEZO1, LSP1, RFK, RAP2C, IGF2R, FUBP1, TOPBP1, CLTB, CD7, NCF4, CCR3, MANF, NDUFA2, LPAR3, HERC1, STX3, RARS1, PSMG1, KLRB1, CCDC47, MRPL34, TXN, CA8, JAKMIP2, ZNF652, RPA1, PSMB3, IL16, IRF8, GNGT2, TUBB, PPP1R3B, CSAD, GTSE1, PLPBP, CHD9, ACTR3, KNTC1, CLPP, CX3CR1, CTHRC1, NBR1, NAGK, ZNF862, E2F7, CDC20, HMMR, TIE1, DDAH2, ZFP36L2, RCC1, NR2C2AP, SCML4, GNG12, RAB3GAP1, DYNLT1, TLNRD1, CENPW, FBXL17, GOLPH3L, TCF19, CDH17, ZNF808, PYHIN1, RTKN2, ZBTB7A, TRAPPC6A, E2F2, TNPO1, SKA1, POFUT4, POMP, ACTB, ZNF354A, CXXC5, CBX1, LGALS1, RPL19, ATL3, ARMCX3, PLK1, EFNA3, PHLDA2, CBL, NUP93, SANBR, PITPNC1, NDUFV1, GYG1, BLTP3B, KSR1, ITGAL, RPS23, AURKAIP1, E2F8, ANKRD16, LYST, PRSS16, CIRSR, TXNDC17, CTPS1, NUDT18, CYC1, RHOQ, KLRC1, CCDC186, YWHAZ, DEPDC1B, LIMK2, CHUK, MSL2, PLA2G12A, ATP5F1A, SYPL1, RGS3, BORCS7, HIVEP1, LDLR, ANAPC10, DTHD1, RNF217, ATP8A1, CRELD2, GNA15, GINS2, EHD1, RPL10, CHCHD7, CENPL, ATP5MC2, CLPTM1L, COX20, BMF, TRIM69, UTRN, H3-3B, EIF4A2, CDKN3, DEPDC1, CMSS1, CAP1, SNRPD1, CCDC91, HIVEP2, NLRP2, YWHAQ, PRPF6, WDR37, VNN2, RAC1, TMPO, MT-ND2, SRA1, LBR, CHLSN, PSMA3, TFRC, HEG1, BORCS8, NDUFB8, SIGLEC6, NUDT5, EIF5AL1, METRNL, MCUB, SEPHS1, RPL31, ZBTB20, MT1G, ATR, ASF1B, SLC35F6, BOK, PRIM2, ZNF718, MCM3, MRPL18, CCDC167, SNRPF, CC2D1A, CD9, ALDOC, SHCBP1, LMNB2, AP1M1, RPS12, GNB4, SAMHD1, RECQL, PELO, UQCRQ, FAM43A, CCZ1, DSTN, DNAJC9, PDIA6, RABIF, PLIN2, EMP3, FAM8A1, IFT25, TMEM106C, GMFB, TMX4, CDKN1A, GBP1, TTF2, RPS27, UBE2C, SLC16A6, AURKB, PSMB4, DENND6B, ACAT1, NDUFAF2, ST6GAL1, SUSD1, WDR76, KIF4A, CENPK, KDM5B, SPTBN1, SLC7A7, RPS3, CDK5R1, CD2BP2, MRPL57, DAPK2, ZNF853, HMGB2, HSPE1, GEN1, TMC4, SNCA, TUBA1B, CREG1, RABAC1, B3GNT7, IMPA1, EOMES, FAM120A, NUCB2, TEX30
Column: elife-80320-supp2.xlsx-Supplementary_file_2-Unnamed_1
Caption: RNA-seq data of sorted human NK cells from RUNX2 knockdown cultures

Genes (1711): KLF2, CRYBG3, SBF2, LPAR3, CRLS1, SPIN1, PTMS, SLC2A1, ESD, ATF4, RAMP1, AK4, CDK5, SASH3, KLRF1, BCOR, SMPD1, PJA1, ACOT4, IFI16, LRR1, HECTD4, NAPRT, SHMT2, LONRF3, GUCY1B1, CD59, SEMA7A, TENT4B, FUCA1, SRGN, ATP6V0A1, GIMAP4, ABLIM1, SIGLEC5, ANKZF1, HM13, BEX3, KCTD5, NASP, GIMAP6, IGFLR1, FIBP, GCSAML, ZBTB16, PYHIN1, MANF, ICAM3, EPS15, GATD1, APP, TPP1, MAFF, BYSL, IRAK2, RLF, NDUFA6, CBLB, ATP5PF, IER3, GPR68, ELOC, TCF4, DDX19A, MPG, RAB31, PLAUR, CCND3, POLR3K, ATP5F1E, NEB, TIE1, GRK3, YWHAQ, BMF, TMEM163, SPTLC2, HSPB1, CCNY, SSH1, MCAM, IER2, PSTPIP2, CMAS, YPEL1, AMER1, H2AZ2, BAZ2A, RARA, NSUN2, PGAM1, SNRNP70, PPP1R12A, ZNF808, PLEKHG3, LBH, ARHGAP21, DLL1, PRMT9, GAS7, NAPG, CABLES1, SEMA3A, SELENOS, CCNJL, FGFR1, INO80E, NPC2, INSIG1, FBP1, SYTL2, CD7, S100B, NMUR1, PAICS, SLAMF1, MOCOS, MPZL3, FILIP1L, SLC27A3, TRIM58, CDIPT, TAGLN2, TRA2B, HPS3, SNTB1, CTHRC1, SETD4, MIX23, FLOT2, P3H4, BTN3A1, PDLIM1, SDF2L1, SMCO4, PHB2, STXBP5, CXCR3, DPY30, DDIT4, CHCHD2, ALDH2, TUBA4A, RASSF7, CCDC97, SRSF9, CMPK1, IL32, EBP, ZNF33B, ATXN1, DHRS7, SQSTM1, NR3C1, TIAM2, MYLIP, TNS3, PTGER4, RAP2A, ABCA2, SNAI3, HOXA10, MAP3K5, GLIPR2, TTYH3, ENG, GPR183, PGD, IFTAP, PNISR, ANKRD12, HIC1, MRPS23, CD160, DTX3, GALNT3, ZNF595, JPT1, TXNIP, PPP1R26, PGK1, RAB4A, PPP2R2B, HPGD, TRIP6, SLC24A3, GRAMD4, TMEM25, BPTF, PABPC4, ITGAD, HSPE1, GMPR, AGTPBP1, AACS, LIG1, FLCN, ZNF772, NCKAP1L, CHST2, RGS19, INPP5A, DNAJB11, LPAR6, MPST, BORCS8, EBNA1BP2, YDJC, B4GALT3, ALG5, SH2D1B, ARSG, TC2N, SLX9, USP48, SMIM29, VIM, CD3D, ALDOC, NPTN, CYRIB, B2M, NQO2, TMEM147, TRIM22, ATP6V0B, CXXC5, POGLUT2, CDHR1, TCEAL3, SPOCK2, HOXB4, APBB1, UBA7, DMTN, CDC25A, ERAP2, SEH1L, BNIP3, CCT5, SH2D1A, SHISA5, GRAP2, GNG2, SYNGR2, PLCB1, NUDCD3, HNRNPD, GINS1, HBG2, HLA-DMB, PDIA4, SLC27A2, CCDC28B, ZNF593, ITGA1, UBASH3B, SH3BP5, CACFD1, RRAGC, MINDY1, PARP8, VASP, UBXN10, TRAP1, ADAM19, GOLGB1, CD101, CCPG1, TENT5C, DMAC2L, NFKBIA, C3, BAG3, MASTL, DOCK10, FTSJ1, TIAM1, EIF3J, CAPZB, NDUFAF7, CITED4, CD52, ATG16L1, MSL2, ARHGEF12, OGDH, PRSS2, CLIC3, TNFSF9, EIF3B, SIGLEC14, DTD1, RAB1A, EEF2, ZBTB46, RASA1, RPS27L, COMMD7, ALOX5AP, NAP1L1, TXNDC17, CLEC2D, HSP90AA1, RNF157, IMMP1L, LAX1, CHSY1, PALD1, TIMP1, USF1, HLA-DPB1, TIMP2, FASN, TMEM165, SNX5, RCHY1, MVP, EIF5A, PDCD4, TSPAN3, DSTN, SYNRG, CTSD, RFC1, NCAM1, LGALS3, AKAP12, ADAM9, NLRP3, CREM, ACTA2, CD1C, CYBA, ZMYND10, VAMP5, MYOM2, KLRD1, KIR3DL1, ARF3, AP5Z1, BCR, IMPDH2, GTPBP4, RAB44, PDIK1L, ADGRG3, RNF217, ATP5IF1, DENND6B, ZFP36L2, NCF4, SAMD1, PELI1, RAPGEF1, MEAF6, EIF1AX, HNRNPA2B1, SOS2, SLC39A11, ABHD2, HBA2, SMS, HSH2D, MFSD12, LIMD2, ANKRD37, ZNF585A, SRP72, KLRC1, SLC12A6, CRACR2B, CASD1, CDK5R1, TSPAN31, DOK3, TBX21, IFT70A, PA2G4, XBP1, GPR18, STAT4, URI1, KLHL5, CALCOCO2, MGAT2, CSE1L, RPS28, BACH2, NREP, SPIRE1, TTC3, VPS28, ACSL5, LMNA, HOXB3, MYRF, SEL1L, IRF2BPL, PHLDA3, FANCL, GNS, USP11, CBFA2T3, ANKRD35, SQOR, MDFIC, GRK2, TNFSF10, MTPN, ADAM28, MTHFD1, BRD3, YRDC, IRF1, TMEM64, CD63, NUCLEOLIN, COLQ, EIF4G3, WDR53, CLIC4, ADAM8, FERMT2, RICTOR, PLEK, DAB2, ITGB3BP, PLXNC1, MAPK11, SLC37A1, TLE4, PSAT1, RGS9, BROX, DUSP7, PM20D2, TMEM259, APOBEC3D, CCDC69, NANS, MT-ND6, DENND4C, IL10RB, OSBPL7, F11R, ALKBH5, ASAH1, GMNN, TAL1, CMTM3, CIMAP2, GALC, ITM2B, ITM2C, SUCLG1, EPG5, IL10RA, SIT1, WDR5, PI16, FTH1, ELOB, CNPY3, CASS4, DUSP2, DYNLL2, RPS6KA5, ING2, POLE4, MS4A3, RAN, NMT2, FOXO3, CYTIP, CFP, IL23A, MVB12B, TUBG1, CMC1, P4HA1, PGPEP1, SPECC1, FHIP1B, ATIC, POLR2H, AIF1, LRPPRC, ARL4C, PHC1, PIK3CD, ARG2, FGR, PGAP6, PRDM11, SNX4, RFC5, FRA10AC1, SNX10, ID2, SETMAR, MATK, SMARCD2, RASA3, HAVCR2, HLTF, NSD2, STX3, GNAQ, LUZP1, SLAMF8, ASGR2, TAB1, NTRK1, RABGAP1L, RIMS3, OPHN1, RHOC, RAB37, FAM78A, ITGA5, GLCCI1, ADGRG5, B3GNT8, AEN, SBDS, USP4, GPNMB, SUSD6, DGKZ, SH3KBP1, ZBTB33, BIRC3, NOP53, HPS4, RETREG2, KDM4B, BCAT1, SP4, TPRG1L, GIMAP7, MARCHF2, NEK6, STOM, CTBS, RGS1, MGAT4A, IGFBP2, CD164, PTP4A2, FMR1, NPC1, ZWILCH, SF3B5, NKG7, MRPL4, THEMIS2, GYG1, LGALS1, CARD6, LYRM4, ABHD4, DUSP22, NIT1, PLEKHO2, GTF2F2, MRPL12, HSPA1A, KANK3, HOXA9, PRMT2, SH3BGRL3, GDF15, HNRNPH1, KDELR3, SLC25A6, MB, KATNBL1, CD81, REPIN1, MKNK2, RNF166, HDAC2, RPLP0, E2F1, CTSA, RABGEF1, VCL, FEN1, CCL23, CSRNP1, GCH1, PFDN2, PLEKHF1, SEC61G, IL2RA, PHB1, PTGER3, P4HA2, POLE2, TMEM273, CDKN1A, HIP1, ALDH5A1, MAP1B, SPTSSB, CCNE1, COMMD6, FAS, CD3E, LPP, CARS2, NFKB1, FHL1, H1-10, BIN2, FSCN1, LDHB, CCM2, CREB3L2, PDLIM2, ITGB5, CYSLTR1, ZNF609, MMP24OS, DHX15, LAMP2, PECAM1, PLXNA4, CD74, CARM1, MITD1, BRPF3, MT-ND5, C1orf21, TUBB4B, HABP4, BEX4, STK17A, CCL4, SIAH2, PIP4K2A, CD47, TBC1D22B, AKAP13, ATP10A, TTLL12, NGLY1, PDGFD, CFAP20, SLFN5, MPP1, NAB2, STARD7, IL2RB, RASSF2, CA8, MRPS5, PCBP3, NDFIP1, RFLNB, ZNF624, ENO1, MTHFD1L, JCHAIN, CCR7, RALGAPA2, WARS1, SDCBP, ATP5MC3, MXD4, FNIP2, SLC9A7, MAPK13, CD2, DNAJC13, EYA3, TOX2, ARSD, HDC, PRMT2IP, BRK1, CNNM3, VPS4A, PLOD2, TNFRSF1A, SLC35F2, ECI1, ZNF646, CLPP, MRPL41, HNRNPC, TLE1, PACSIN1, VANGL1, KRT10, APOL1, JAZF1, PLCB2, RASAL3, CRTAP, ZNF281, TTC33, PIK3AP1, FGL2, CIAO2A, BASP1, SLC16A6, CTSC, SFXN1, IGF2BP3, APLP2, ABI3, TIMM13, FDXR, MYBBP1A, MAF, CCT7, CD93, GPT2, TMEM167A, CD200R1, SERPINB9, PRKCQ, TMEM217, PRX, CEACAM21, CDK6, TDRD7, SUN2, SLC35A5, NACC2, TRMT6, GPR34, PLK3, ZBED5, CD300A, TPM4, DUSP5, ADRB2, ACTN1, ACP6, RPRD1A, BACE2, HLA-C, FKBP3, PCLAF, ARHGAP26, APH1B, SLC10A3, KIR2DS4, DARS1, ATP6AP1, PDP2, AURKA, CSNK1E, SAT2, EIF3G, TRIM21, TOMM7, SSBP3, TMSB10, KCTD10, TUBB6, PXN, TRABD2A, MT1E, SLC18A2, CDC42EP4, PLCG2, SUPV3L1, FBXW9, SESN2, CCNG2, NAB1, RRM2, NAALADL1, SLC7A5, UBE2L6, RRAS2, LDHA, DNAJC8, MMP25, LTA, CBR4, PLCXD2, MXI1, LIM2, TFDP1, UTS2, CERS6, RUNDC3B, MCRS1, MCM10, CETN3, TTC39B, VDAC1, JAML, CAMP, KIAA1217, TMTC4, NCOR2, NPM3, PRIMPOL, ZNF174, PPDPF, PLIN3, RAP1GAP2, GSR, PKP4, NDST1, ZNF140, TYMP, TPT1, SND1, IL21R, MYO6, PTPRN2, GPR84, RANBP1, AAK1, TRPM7, SMPDL3B, MRPS27, GALNT10, TRAPPC6A, CHST7, LAPTM5, SEL1L3, CFLAR, IKZF1, EOMES, UHRF1, PLOD3, YWHAG, RBCK1, NAA16, TFRC, NIBAN2, LIMK2, SCD, GCLM, SLC25A12, CD37, ZBTB4, PRMT5, CHMP4C, MB21D2, FKBP4, NAGLU, PIK3IP1, PFDN5, CALR, DDX18, TMT1A, NEIL1, RUNX3, TMEM141, ACTG1, FRG1, JTB, SNX18, OAF, PHGDH, PRKCB, TGFBR1, RAB7A, CYLD, ETS1, CLN5, SGSH, TDG, MT2A, VGLL4, ARK2N, HLA-A, GZMH, PITPNC1, BCO2, GGH, CLSTN3, TRABD, RHOBTB3, TP53INP1, BMP1, NDUFAB1, RORA, SLAMF6, FCER1G, ETS2, PTPN14, TESC, BAX, B3GAT1, HBP1, PFKL, SMAD3, ZC3HAV1, FOXO1, IFT25, TXNL4A, TMEM9, CCL5, RABL2B, SNRPD1, RPP25, GALM, OSBPL8, PARP14, ATP1A1, HNRNPDL, HES6, LAMP3, UTP14A, AP1S2, COPZ2, SYNJ2, CD244, TRIM69, EIF4G2, TCAF2, HOMER2, H2AZ1, PES1, UGCG, GPCPD1, TPST2, PTAFR, GIMAP2, DDX6, TCEAL1, STS, CXCR4, NUDCD2, TNFRSF10B, CCL3, PLEKHO1, PFKP, SH2D2A, RNF44, SLA2, PKIA, ATP5MC1, ERO1A, TAGAP, GRINA, ILF3, MT-ATP8, TMEM11, FTL, CLDND1, EGR3, HSPD1, MRPS25, ZNF395, AURKAIP1, COLGALT2, VPS37B, NECTIN2, SPATA13, PKM, RGS17, NECTIN3, LNX2, SOCS1, PTAR1, ALKBH6, LAPTM4B, MRPL20, PPM1G, CCT4, NR4A3, MTCH2, POLR2L, RGS10, DUSP10, SYS1, CSF2RB, MAPKAPK2, CCL18, ELK3, SLC38A2, LYN, PRKAR1A, CDKN2A, BLVRB, CACNB3, TGM5, PUDP, PLK1, KNSTRN, DHCR24, HTATIP2, PGRMC1, FNDC3B, IGFBP7, FAM217B, GNGT2, MORF4L2, EPAS1, PNRC1, GRN, RNASET2, PTPDC1, SDCBP2, S1PR1, LEF1, CDC45, ARHGAP9, TFEB, ITGA6, GLMP, PLAAT3, CDKN2B, RAB3D, DDX41, SNX9, RUVBL2, TMEM164, INF2, UGP2, CDCA7L, CDKN1B, STAT5A, HEXIM1, MITF, NME1, FCN1, SRPK1, TYROBP, NCR1, HBEGF, ZNF700, PRMT1, PRPS1, GPR157, BIN1, SLAMF7, NUDT3, GAB2, ARF4, P2RX7, PTPRC, IPO11, SLC5A3, CAMK1D, LZTS1, RPS19, PLD1, FKBP10, ENPEP, CD86, GZMB, CDYL, HERC1, VWA5A, RARG, VOPP1, PCSK7, ALDOA, ADAP1, RMND5B, BCL2L11, SDHA, DNAJB9, TUFM, CTSZ, COX20, PAQR5, BTG1, IDH2, PLAAT4, CD151, SLC35D2, GRAMD1A, PHLDA1, MYH10, SLC49A3, HSPA5, TSPAN32, SOCS2, TTC14, TESMIN, ARRDC1, EMD, MZB1, CYRIA, C8orf88, IL33R, BHLHE40, MRPL52, RBM8A, EIF2S2, CERCAM, TNFRSF18, PPP1R14C, GINS2, HAX1, SMPD3, DPYD, JUND, SLC25A45, GPC1, APMAP, COTL1, FCGR2B, SRSF10, RRBP1, EEF1E1, TMEM158, GPI, CPVL, FOS, TBCC, ANAPC5, TOLLIP, VAPA, ADPRH, EGLN3, CD96, HOXB2, NRROS, FGD3, SLC4A4, TMBIM1, NPTXR, TPD52, CNN2, TIGIT, MADD, CMTM6, GAB3, SESN1, RPL5, ORMDL3, SLC25A53, HLA-B, RXYLT1, PTP4A3, CDC42BPA, PLXND1, MGAT3, BBC3, CTNNB1, LMNB1, NR4A1, RNF103, RASSF8, RRM1, TADA1, MBNL3, NRIP3, KLHL9, KMT5C, GBE1, CTBP2, NPM1, KLHL24, CD8A, OGA, BTBD2, PDIA5, YBX1, FBXO2, ATP6V1B2, SIK3, STAM, WIPF1, HOXA7, CDCA7, TRAF3IP3, TNFSF14, MAPK1, ABTB1, TUT7, NUP205, DRAXIN, LY75, MAGOHB, VCAN, C5orf63, CPNE1, CMTM8, CD2BP2, CENPM, ADCY7, BAALC, MCRIP1, JMY, SPIB, TLE3, C1QBP, TGFBR2, SYNE2, CEP41, P4HB, FLNA, SLC35F6, BTN3A3, CEBPD, AOAH, KLHL36, NDUFA12, OPN3, TNK2, PLAC8, ADK, PSEN2, RAB27A, PPP1R18, TNFSF12, NEDD9, APBB1IP, IQSEC1, TUBA1C, SSB, MYORG, POLR2J3, BST2, MPC1, TRIM28, CD33, PIM2, GLIPR1, SLC43A3, CCND1, WDR54, GNA13, LPAR1, EHD1, MEF2C, CCDC137, PROSER2, TAP1, NDUFC2, MSN, KLRF2, PCID2, SLC46A3, MAP4K1, MCM7, SLC38A5, KLRG1, CYBB, C1R, TLE5, MARCKSL1, MAGED1, COL6A1, TOX, JAKMIP2, MPI, GDPGP1, LST1, CCL4L2, LRMDA, LTBP4, NCR2, KLHL6, ZNF283, MAN1A2, PAK1, KISS1R, THEMIS, SPINK2, SLC7A1, LPXN, RCBTB2, RNLS, ACAA2, ZNF688, PRAG1, PSAP, SMDT1, CAPG, CPEB2, NHP2, CXCR1, TLR3, GNA15, ACSS1, HOXB6, SPATS2L, BCL11A, RALB, MTLN, GAPDH, YPEL3, MLLT11, FAM107B, THBS1, FAM216A, CD38, TCEAL8, PARP3, SOX4, HLA-F, PIR, ATP13A3, LIPG, CD72, ETHE1, VAT1, NINJ1, GNPDA1, ARID5A, NIPAL3, HNRNPM, ABCB1, FGFBP2, LPAR5, KIAA0040, HCK, RAP2B, SAP30, NBL1, CDKN2C, VAMP3, CHTF8, CDCP1, ZNF641, ARRDC3, CCL3L3, SERBP1, TOM1L1, LAMP1, KNOP1, TSC22D3, ATOX1, CSTA, SMURF2, TGFA, AFAP1L2, AGAP3, FAM162A, LMO4, PEBP1, NME4, WDFY4, EMP1, THOP1, ANXA6, LPIN1, EPB41, CBX3, GNB2, ERMP1, MT-CYB, CD84, HYOU1, HSD3B7, IL18, MCTS1, LIX1L, TNFRSF9, DGCR6L, TPI1, PRDX6, CRIM1, KCMF1, NINJ2, PTGFRN, TNF, UAP1L1, BEND3, H3-3B, DAPK2, GPR82, ERGIC1, SMIM24, NFE2, MICALL1, MICAL2, PRXL2C, SUSD1, CD247, KLHDC7B, DDX21, HERPUD2, MAST3, ZNF652, TCP1, CFDP1, HYCC1, PFKFB4, SLC3A2, TPK1, SRSF2, PAFAH2, RPL4, ATP11A, FABP5, UBE2J1, MRPS34, SLBP, AKNA, TSEN54, N4BP3, RARS1, RGS12, DHRS3, ZDHHC14, HK2, ZFP36L1, ENOPH1, CISD3, CHI3L2, MAN2A2, POLR3G, NCS1, FBXL17, ITGAM, ANP32E, PIK3R5, AGO2, PTPN2, SPRY2, IL16, JAK1, CSNK2A1, EIF1, ANKRD27, AGPAT5, NCOA3, CEBPB, GK5, RPL8, NARF, IRF5, LDOC1, HNRNPAB, ZNF74, IVNS1ABP, PIKFYVE, BATF, CCNB1, CAST, IL1R1, SLC12A8, CDC25B, NCR3, CYCS, HDAC3, ADGRE5, GNLY, PMM1, MARCHF8, PBXIP1, ZDHHC3, MTBP, S100A4, GMIP, PIM3, MRPS22, INPP4B, GPAT3, VDAC2, CST7, GTF2H2, IL17D, MGAT5, HRH2, FH, INSR, AP2M1, SPACA9, CTPS1, EIF5AL1, PRDX1, CD48, TRAF4, MYBL2, BNIP3L, BTN3A2, GLUL, COXFA4L3, TBC1D4, C1QA, WNK1, FADS1, RAB33B, TULP4, HSPA2, CENPV, NDUFAF4, ZCCHC24, PRKCA, SORT1, ANO9, HELLS, RAB29, HLA-E, P3H1, UBE2H, GSTP1, PABPC1, GAS6, SWAP70, SERF2, FURIN, GSKIP, PRR5L, TEX30, ARL5B, RHOQ, DCTPP1, SLCO3A1, SUCNR1, CTNNA1, HMGCR, RPL30, THOC3, RUNX2, C8orf82, LMO7, KLHL13, CCR1, SLC1A3, BCL9, LONP1, RCL1, TNFSF11, LDB1, CDKN2D, LRRC28, TNFRSF14, RPS29, ENPP4, TRPS1, MIOS, TMEM171, IPO5, RAB8A, PSMB9, MRAS, LCK, SLC44A2, PTCH1, TAPBP, B4GALNT1, PPM1N, KCNK17, LNPEP, WDR43, PPP1R14B, SYNE3, GFI1, BANK1, RAB1B, MRTO4, TRIM8, HSPH1, IFI27L2, GLRX, KCNK5, COX8A, B3GLCT, TCF3, STEAP4, JUNB, ATP1B1, KANK2, FLI1, ARID1B, LOXL1, ENPP1, C11orf68, SLC25A38, CABIN1, CRYBG2, TCF7, ARHGEF3, HOXB5, TBCD, GGT1, NDE1, GRK5, PRDX2, ZMAT3, MT-CO3, SLIRP, PTGDR, SMIM10, ZWINT, RPS27, APBB2, HSP90B1, YBX3, GABARAPL1, MARCKS, RBMX, CSDE1, ATP5F1C, EVL, IFITM2, BLVRA, CASP4, HIVEP3, ZNF827, VDR, BNC2, DNAAF5, IPO4, TOGARAM2, MGST1, CCT2, PCDH9, IKZF3, HERC5, TST, ACVR2B, RAB15, UBE2E3, RIOX2, SLC2A8, FUT7, DPEP2, KDM5A, SLC4A10, IKZF2, HEMGN, MYADM, NPTX1, HNRNPLL, AHR, ENC1, TSPAN5, LDLRAP1, GBP4, SLC35E2B, CD40LG, KIAA0930, BCL9L, SCARB2, CMC2, MDH2, FRAT1, EAF2, ADD1, M6PR, SNRPB, AKAP5, LMTK1, CPOX, FYB1, PITPNM2, NSMF, C11orf24, BRI3, IL4I1, RAB34, RNF7, PHACTR1, ANO7, PTBP1, SLC25A37, STK4, RB1, RPS27A, CAMK1, FYN, FAM117A, FAM234A, ATP5F1B, FCMR, CCNYL1, SMIM14, UQCRFS1, MAP7, PDIA6, IL13RA1, CD9, ESYT2, LFNG, ATP5MC2, RIF1, HSPA1L, GFOD1, ZAP70, ATF7IP2, S100A6, LYAR, MLLT6, PXK, SRPK2, IFNAR2, NEO1, RHOU, OSTF1, DTX3L, IRF8, STK17B, PJA2, CD109, ETV4, GTF2A2, RERE, C1orf216, LAT2, HBB, CTR9, DDX54, HK1, DYNC2I2, CRTAM, CAMK4, SPART, PFN2, MCTP1, FES, ITGAX
Column: elife-80320-supp3.xlsx-Supplementary_file_3-Unnamed_1
Caption: RNA-seq data of sorted human NK cells from RUNX2-I overexpression cultures

Paper: PMC9259014 (part 1 of 3)
